Paper: PMC5409503 (part 1 of 2)
Gene lists read by software from the paper's tables and supplementary files (Rummagene). Names were converted to human gene symbols, whatever the organism studied; row order is not kept.

Column: NIHMS71696-supplement-Supplementary_Tables.xlsx-Supplementary_Table_9-Unnamed_1; NIHMS71696-supplement-Supplementary_Tables.xlsx-Supplementary_Table_10-Unnamed_1; NIHMS71696-supplement-Supplementary_Tables.xlsx-Supplemenatary_Table_11-Unnamed_1; NIHMS71696-supplement-Supplementary_Tables.xlsx-Supplementary_Table_12-Unnamed_1; NIHMS71696-supplement-Supplementary_Tables.xlsx-Supplementary_Table_19-Unnamed_1
Caption: 287 and 665 CIS from the PSB and PISB skin tumors (Table 1 and **Supplementary Tables 1-7**)
Genes (1021): PHF21A, EIF2S1, RBM5, CNOT1, KANSL1, CYLD, MINDY2, LEMD3, CCNY, DLG2, ZNF292, PPP1CB, RB1CC1, CAMK2D, ZNF804A, MARCHF1, PDS5A, CLOCK, EPC1, DENND2B, HERC4, AGFG1, HNRNPM, PAK2, RC3H2, RNF111, WDR33, SLC16A7, NFIB, ARFIP1, TFG, UCKL1, SMARCA5, CREB3L2, RBM6, CEPT1, HECTD1, ELMO1, SESN3, AP2B1, SMAD4, ARB2A, CHIC2, VCF1, YWHAB, CASK, ACAT2, CEP85L, KREMEN1, NDUFS4, ZNF326, CSNK1D, HADHA, PTBP2, SSH2, USP24, DUSP16, NR6A1, ABHD15, HELZ, KHDRBS1, UBE2D2, ARID4B, IQGAP1, SDCBP, IFT46, DNM2, USP32, DOCK1, PEAK1, PIK3C2A, DENND4C, NFYC, HDAC9, LCORL, HS2ST1, MYO6, APP, CCSER1, AFTPH, GHR, SORBS2, ZNRF2, MANSC1, KLF7, SKAP2, HIPK3, RBM25, MECOM, UBQLN1, PARP8, ZNF609, GPHN, METTL16, VPS13B, RNF13, PRP4K, NUMB, RICTOR, ESCO1, ELF4, BAZ2B, SMAD1, SLC4A4, TP53INP2, CSPP1, CUX1, STAG1, CDK19, SLTM, SNX2, RAPGEF6, SETBP1, CNOT2, RNF38, MAP4K4, SHROOM4, UVRAG, OXR1, CALM2, ZNF710, ZNF407, MTDH, AMMECR1, ANAPC7, TAF15, ATP11B, FAM168A, RLF, PSD3, ITFG1, ROCK1, MAP3K1, MACC1, RAD23B, DIP2C, EIF5B, EPB41L4A, DPM1, SEC31A, CPNE1, BTBD7, ITSN2, LSM14A, ZFR, OCIAD1, SH3GLB1, UBE2R2, JMY, PIAS2, XRN2, TGFBR1, WTAP, RAB14, POLB, NBEA, ERP44, CELF2, ANO6, LYN, UBAP2L, RBM27, NCOA1, LONP2, RPS6KA3, RALGAPA2, UBE2K, REPS1, WDR44, APC, EWSR1, EP300, TMEM59, NF1, LUZP1, MATR3, KHDC4, USP4, ORC4, PAPLN, PHF3, ABL2, BICD1, IST1, INTS13, PDXDC1, TENT2, ZFY, DOCK11, TBL1XR1, AP3B1, RERE, SENP6, LUC7L2, HNRNPA2B1, MARCHF6, ADGRA3, CPEB4, ZNF800, AKAP9, SPOPL, RNF103, STIM1, SF3B1, ZFAND6, IL1RAPL2, RBMS1, CTNNB1, ELAVL1, ALPK2, MROH2A, RMDN1, ZBTB20, ZMYND11, FMR1, GALNT2, AAK1, PHIP, IL12RB2, UTY, SYNCRIP, SPRED2, PTPRC, NPFF, HPCAL1, PPM1A, USP25, AHCTF1, FBXO33, ITCH, ZNF516, ZFAND3, LYPLA1, WASL, FKBP5, CNOT6L, GNAI3, MID1, EN2, GAK, ARHGAP17, NCOA6, FGFR2, SEC24B, ADIPOR2, GALNT1, ATP6V1D, TANC2, ZNRF3, CSTF3, MAPK14, PDPK1, PUM2, DENND1A, PYGB, ARHGEF12, UBR3, USP7, EXT1, SVIL, RYBP, INSR, LRP6, ZFYVE9, SRSF11, TRPM7, CEP350, YY1, RNF146, GMDS, ORC1, STIM2, GPATCH8, KDM5C, RAB2A, EPS15, MTMR3, TMEM64, PRL, PPP2R3A, CREBBP, HS6ST1, RAB5A, FNDC3B, CHD1, RASA1, NUFIP2, GAPVD1, DNAJC1, FBXW11, ROBO1, SRSF4, CDK12, CAPZA2, KIF5B, CYFIP1, NCOR1, CTPS1, CDC27, MAPKAP1, REV3L, ZBTB6, PLAT, AOPEP, DCAF8, GRK3, UBE2E3, ELL2, SETD2, RIPPLY1, TNKS, RBM41, ORC3, OTUD4, BRWD3, ARHGAP35, PURA, SETD5, TCEA1, EP400, HERPUD2, TET2, CRBN, DHX9, REV1, PUM1, VDAC3, KDM4C, PRPF39, SND1, KATNA1, GNB1, ATF2, APPBP2, BPTF, MBNL1, RNGTT, FAM193A, ADAM10, BRD4, STRN3, NR3C2, CLINT1, DLG1, KAT6A, SMG1, MED13, PHKB, CTNND1, OTUD7B, PHF14, PNISR, CSNK1G3, OPHN1, FOXO1, MPRIP, ATP6V1H, RNF11, RBM47, ZNF592, MMP16, RUNX1, LRRFIP2, GMPS, SNX3, FRYL, ARFGEF1, SIPA1L1, RASL10B, CHRM3, NIPA1, GGNBP2, PPP2R5A, GSK3B, NSD3, PPFIA1, G3BP1, BRWD1, ATP2A2, CHMP2B, DYNLRB1, DIP2B, UBE2G1, AZIN1, SAP130, LRCH3, RAB31, BPNT1, RTN4, KIF16B, MBD5, JMJD1C, NPEPPS, RALGAPA1, SCMH1, MAP2K4, GIGYF2, EML6, ATP2B1, BIRC6, UGCG, TTC3, LARP4B, COL5A2, GRM5, GAS2L2, IRF2, INTS8, PGGT1B, FRS2, ROCK2, CUL1, MECP2, RAF1, RCOR1, YTHDF3, FUS, ICE1, RBMS3, EPHA5, CDK8, AR, ELOC, LRATD1, PFDN1, FUBP1, ZNF644, LIPI, MGA, ANKRD17, PALS1, MMP28, KBTBD2, ABHD17C, TSC22D2, FOXO3, TLK2, CTNNA1, EML4, TCTA, CLASP2, KMT2E, MSL2, DNAH5, RNF19A, MIER1, RNF128, TNPO1, CFLAR, BAZ1B, NCOR2, ECHDC1, MOB2, MARK3, OFD1, SEC62, TMEM161B, PICALM, SNRK, EPRS1, USP9X, USP14, USP47, MAP7D1, NEK7, CCND3, BDP1, MORF4L1, NFKB1, ILKAP, UBE2D3, MAP4K5, FOXN3, SMARCAD1, CARMIL1, LUC7L3, ARID1B, PTBP3, PTPRA, TCF12, TAOK1, KPNA4, CDY1, SNX13, HNRNPF, NCOA2, CLCN5, CDK17, FBXO11, CDC5L, SMARCC1, KDM3B, USO1, GPR160, PCF11, DNAJC6, NRXN1, NCK2, HSPA4, SH3RF1, ETV6, PCGF3, CSNK2A1, RGS20, BABAM2, AK7, ADNP, CHD2, MAP3K12, PCMTD1, RC3H1, TASOR2, EIF4E, EPC2, JAK1, CFAP36, RUNX2, LPP, PDLIM5, DIAPH1, RELCH, TAX1BP1, PDE7A, FARS2, DHX15, TAF4, HNRNPH1, PTPRK, CAPZB, PDZD9, HDLBP, RANBP9, GDI2, NEMF, FBXL17, MIB1, KDM5A, RAB11A, R3HDM1, MEIS1, CBLB, RBFOX2, EXOC6B, RRBP1, ABI1, ARHGAP12, WLS, USP6NL, TAB2, RPRD2, FRK, STXBP5, MTMR12, ILRUN, STAG2, USP3, FTO, THRAP3, SCAF8, PCBP2, PKN2, RNF4, EXOC4, ATAD2B, FOXP1, NIPBL, ZNHIT3, ASAP1, HERC1, UBE2W, MDGA2, ZC3H12D, RBM39, WRNIP1, NFIA, ARK2N, SLC25A46, NEDD4L, CDK13, CLTC, VGLL4, UBN2, MTPAP, SRGAP2, PAPOLA, CGGBP1, ATP9B, ACER3, FNIP1, AP1G1, TUSC3, BTBD1, UBE2H, DENND4B, FIP1L1, FGFR1OP2, PDS5B, SSR1, PSMD14, KIZ, YME1L1, CYRIB, DYRK1A, FCHO2, SPAG9, SPTBN1, UTRN, SP140, PELI1, SETX, PTPN4, KIF9, RALGAPB, SUSD6, EPS15L1, CREB1, SPIN1, NLK, FXR1, SP3, ARL15, ACBD5, PKP4, ARHGAP21, MAP7, LRRK1, PDCD10, TRPS1, GNA13, ASH1L, RREB1, CNBP, ZNF207, SMAD2, MARCHF7, GLS, CRB1, VPS54, LNPEP, ELF2, RAP1A, LATS1, KLHL24, RABGAP1, SPPL3, MYLK4, RARS2, RAB21, YWHAE, PP2D1, EFNB2, CYSTM1, STK39, HIF1A, PAN3, FCHSD2, IARS2, NRIP1, CYB5D1, TBC1D15, PPP3CA, PPP4R2, DIAPH2, MOB1A, CLPS, PSEN1, ANKIB1, MAP4K3, RNF115, CHM, POU2F1, ARID5B, NUP98, MIGA1, IREB2, SIPA1L3, PSME4, TAOK3, PPP4R1, TM2D1, ARHGAP42, TUT4, COBLL1, USP33, TMEM131, NFATC3, MED13L, CAPZA1, EIF3E, MLLT3, ACTR2, FAF2, AFF4, CTTN, PRDM2, TRAPPC8, PRKACB, EFR3A, RAI1, ANKFY1, SLC22A14, PNPLA8, ECPAS, YPEL1, MAN2A1, SACM1L, TMBIM6, PCM1, HNF1B, CLK4, CDC73, CD2AP, URI1, DNAJB4, PBX1, FAR1, DNAJC5, KPNA1, ARHGAP15, FBXL4, CWC22, PIAS1, TANC1, SLC10A1, PIK3R1, WNK1, AGMO, PHF20L1, FAM120A, ARHGAP32, KIAA1217, WWP1, CBFA2T2, VAPA, IPO7, CPNE3, UBXN7, ACTN4, MRTFB, ZNF157, RFX7, RAB10, USP34, UBE3A, ZSWIM6, GARRE1, SYT2, MTPN, MAP1LC3A, PTPRD, EIF3H, SCAI, UBE2V2, IQSEC2, ANKRD12, PPP6C, TRIP4, CSNK1A1L, ZNF148, MIPOL1, SEC63, TGFBR2, MBD2, MRTFA, DICER1, ARID1A, TRIP12, YDJC, CELF1, NR3C1, TOGARAM1, KIF3C, NAA50, MACF1, TNRC6B, PHF12, UBR5, TCF20, CHD6, SMAP1, SLAIN2, SFPQ, PPP1R12B, LRBA, ARID2, GPBP1L1, QKI, DOCK7, MEF2A, BBX, VTA1, PPP4R3B, UBE3C, TET3, ZCCHC7, NAA15, KANSL1L, SERINC3, CBL, FAF1, CANX, SBNO1, ANKRD13C, RSF1, DDX3Y, AP4S1, CSNK1G1, NR2C2, RNF217, PATJ, MKLN1, MSI2, TENT4B, MALT1, AFDN, CYTH1, TXNL1, EFCAB3, HJURP, CTDSPL2, YTHDF2, KCNQ1, ATG3, CAB39, USP15, AFF1, RABL6, CUL3, MRPS25, TBC1D5, FAM13B, BMPR2, YBX1, APBB2, EPB41, MAST4, LRRFIP1, MCTP2, OSBPL9, AVL9, TBL1X, DDX6, TOP1, NSD1, DCK, VPS41, ATRN, GPBP1, GNG12, ARHGAP5, ATXN2, MIA2, USP9Y, KDM1A, NPTN, AMBRA1, CCDC50, RBM33, ACVR2A, SSBP2, PPIL2, IDH2, CTCF, CDC42, MOSMO, ASXL2, SEC23IP, TLK1, SWT1, UQCRC2, UBE2Q2, SLC10A4, BCLAF1, KDM6A, EHMT1, PARD3, MAPK1, RSBN1L, ZC3H11A, BLTP1, KMT2C, PPP2R5E, BCOR, RAP1GDS1, KDM5B, MYO19, HNRNPR, TNRC6A, PIGU, CLCN3, RAP1B, WDFY3, IKZF2, MAP3K2, EHBP1, ITGB1, RALY, ABHD3, STRBP, FOXJ3, HIBADH, DACH2, TARBP2, FEM1C, LACTB2, REPS2, CDC123, UGT1A9, MOB1B, EEA1, NOP58, PDSS2, GALNTL6, INPP5D, SMURF2, SYAP1, SRPK2, KMT2A, TBC1D8B, CHCHD3, UGGT1, CCNL1, CSDE1, THOC1, MED1, SUCO, HEATR5B, UBE2N, ALCAM, ERBIN, SRCAP, PPP1R12A, ABCE1, CD47, ZNF280D, ZMYM4, ZNF638, PPP4R3A, SELENOF, STRN, CHD9, GAB1, GOLGA1, MAGI3, AKAP13, VEGFC, MAGI1, DNAJB6, MTFR1, UCHL5, SH3KBP1, DCUN1D3, DKK4, ZFHX3, SPOP, TRIM24, CERT1, GOLPH3, DNAJC7, TMX3, ATXN1, PIKFYVE, UBAP2, TRIM44, LARP1, BORCS5, PTPN2, FAT1, BRAF, AKAP10, ATG2B, MAEA, ZZZ3, PPP2CB, TXNDC2, AXIN1, MANBA, SERBP1, SPRED1, ST7L, COP1, GATAD2B, BMPR1B, AKT3, PAFAH1B1, RESF1, PPM1B, ARIH1, MAN1A2, CCNT2, TRIM33, WAC, NFAT5, NAP1L4, MLLT10, KDM5D, RLIM, MEMO1, PRRC2C, ARID4A, PANK2, TIPARP, DMXL1, FUT8, TPP2, COQ10B, ASXL1, PSMD11, SAMTOR, DDX10, NDFIP1, ST7, DIDO1, RAB1A, TMEM135, KDM7A, TMPRSS11D, ATF7, COG5, JARID2, SBF2

Column: NIHMS71696-supplement-Supplementary_Tables.xlsx-Supplementary_Table_9-Unnamed_2; NIHMS71696-supplement-Supplementary_Tables.xlsx-Supplementary_Table_10-Unnamed_2; NIHMS71696-supplement-Supplementary_Tables.xlsx-Supplemenatary_Table_11-Unnamed_2; NIHMS71696-supplement-Supplementary_Tables.xlsx-Supplementary_Table_12-Unnamed_2; NIHMS71696-supplement-Supplementary_Tables.xlsx-Supplementary_Table_19-Unnamed_2
Caption: 287 and 665 CIS from the PSB and PISB skin tumors (Table 1 and **Supplementary Tables 1-7**)
Genes (115): MEIS1, AKAP13, LPP, ELL2, ASH1L, UTY, USP9Y, AFF4, DENND2B, CNOT1, MIA2, NSD1, MLLT10, IPO7, RAB10, PAN3, TLK1, PTBP3, KMT2A, SP3, HNRNPM, ATP2A2, CTNND1, NF1, GNB1, ZBTB20, MAGI3, SEC63, CDC42, ARID1A, YTHDF2, TRIP12, PAK2, TBL1X, RBM6, MID1, UBE3A, CTNNA1, AP4S1, UBE2N, ITSN2, RBM39, PHIP, USP7, CUL3, YY1, PIK3R1, ZFAND3, NIPBL, PBX1, ARL15, MSI2, DYRK1A, UBE2D3, WDFY3, BRD4, PTPRC, WAC, PUM1, CLINT1, ZNF148, ERBIN, FOXP1, KDM6A, GPBP1, CTCF, CNOT6L, ARIH1, MAP7, MRTFA, NFIB, PARD3, CREBBP, ZNF292, KIAA1217, KANSL1, YTHDF3, SRSF4, FCHSD2, SNX2, RRBP1, HECTD1, CHD9, KIF5B, BPTF, DDX3Y, AOPEP, MBNL1, EPC1, CELF2, PELI1, PPP1R12A, TNRC6B, TNPO1, YWHAE, CHD2, ZFY, FCHO2, MOB2, ETV6, LUC7L2, IFT46, NRIP1, SF3B1, GALNT2, TBL1XR1, SUSD6, SFPQ, DDX6, CLTC, ARID1B, RASA1, FUBP1, KMT2E, EPB41

Column: NIHMS71696-supplement-Supplementary_Tables.xlsx-Supplementary_Table_9-Unnamed_3
Caption: 287 and 665 CIS from the PSB and PISB skin tumors (Table 1 and **Supplementary Tables 1-7**)
Genes (483): PIK3CA, CEP89, YWHAE, MAX, TRIP11, ERCC3, BCR, GAS7, CANT1, KAT6A, MPL, SS18L1, KMT2D, TRIM24, HNRNPA2B1, CD79A, COL1A1, PCSK7, XPA, ACSL3, RPL10, NIN, MET, BUB1B, JAZF1, PIM1, MAP2K1, ELL, SFPQ, BCL9, CBFA2T3, RAD51B, FBXW7, SPECC1, ATP2B3, LSM14A, ALK, GATA1, CUX1, PTPRB, IDH2, TFEB, PER1, NCOA2, CLIP1, MDM2, CLTC, CREB1, FANCF, TPM4, KDR, IL7R, NTRK3, NF1, SMO, FOXL2, GMPS, ZBTB16, CDC73, ETV6, PPFIBP1, IDH1, CCND2, MSH6, PTCH1, HOXC13, PML, PAX3, STK11, BCL10, KLF6, TLX3, ERCC2, FANCA, DDIT3, MYH9, NCOA1, ARID1A, SMARCE1, RSPO2, VHL, CBL, RUNX1, ASXL1, WWTR1, HOXA13, COL2A1, CRLF2, MUTYH, PTPRC, HEY1, GNAS, MED12, KIAA1549, TFG, AMER1, RECQL4, STAT6, ZNF384, RPL5, COX6C, TSC1, GPC3, FUBP1, CTNNB1, CARS1, RARA, FEV, MNX1, ETV5, NOTCH2, MTCP1, TENT5C, CHCHD7, CCND1, OLIG2, RPN1, CREBBP, CHEK2, MDM4, CHIC2, THRAP3, SEPTIN6, RHOH, CLP1, SS18, HNF1A, EP300, PWWP2A, PAX8, TFPT, ELK4, DICER1, GNA11, ABI1, TET2, CASP8, TTL, PALB2, KIF5B, NF2, KDM6A, ERG, ATRX, TNFAIP3, IL2, HLF, FIP1L1, PHOX2B, NSD2, CBFB, WDCP, KRAS, ABL1, APC, BRIP1, BTG1, SDHB, CHN1, GOLGA5, BCL7A, JAK3, H3-3A, FOXO3, ETV1, PBX1, ARHGEF12, REL, TP53, PATZ1, RALGDS, ACSL6, KCNJ5, TRIM33, NPM1, CALR, MYH11, PPP2R1A, MLF1, EBF1, RAD21, AXIN1, SYK, BCL3, KDSR, WT1, SH3GL1, CDX2, U2AF1, SLC45A3, IL21R, FH, DDB2, FOXO1, MAP2K4, TCL1A, KMT2A, IKZF1, ABL2, MLLT3, SOCS1, FOXP1, PLAG1, MALT1, HSP90AA1, EZR, LMO1, RBM15, CCDC6, NFE2L2, PMS2, KMT2C, FBXO11, SLC34A2, SRSF3, MLLT6, CARD11, NUTM1, ERCC5, STAG2, BAP1, CAMTA1, CRTC3, KDM5A, ERCC4, TNFRSF14, GPHN, NOTCH1, SEPTIN5, ARID2, SETD2, CRTC1, FANCD2, NACA, BCL6, TRIM27, NUP214, DCTN1, POU2AF1, LPP, HOXD11, FANCC, PMS1, AFDN, TAL1, BCOR, MITF, CDKN2C, CDKN2A, H4C9, SOX2, ELN, SMAD4, EXT1, SETBP1, FCGR2B, DDX5, MYC, ZNF521, AKT2, NKX2-1, XPC, AKT1, ECT2L, HOXA9, MAML2, CNBP, HLA-A, KNL1, BRCA2, TNFRSF17, ASPSCR1, WRN, TSC2, BCL11B, PTPRK, SBDS, SDHD, LMO2, SRSF2, HOXD13, ACKR3, MLLT11, CD79B, PSIP1, NTRK1, AKAP9, PHF6, NUTM2A, BRCA1, NUMA1, CCNE1, SNX29, CDK12, SMARCB1, GATA2, FLI1, NUP98, MLLT10, RUNX1T1, DNM2, ELF4, KIT, HOXA11, LCK, PRDM16, CREB3L2, SDHC, PCM1, FNBP1, MLLT1, ATF1, JAK1, HOOK3, DDX6, HMGA2, MN1, AFF1, LRIG3, NR4A3, PPARG, POT1, NSD3, IRF4, RAP1GDS1, DAXX, LHFPL6, DNMT3A, CDK6, OMD, FOXA1, TERT, POU5F1, EXT2, EZH2, MYB, KDM5C, ERC1, KLF4, NFIB, AFF3, SH2B3, RMI2, CYLD, LASP1, TMPRSS2, CNOT3, TCF3, PAX7, RABEP1, MYO5A, LYL1, H3C2, RNF213, SSX1, PTPN11, HERPUD1, ATIC, PRRX1, CREB3L1, PDE4DIP, ATM, NDRG1, FUS, CEBPA, HOXC11, LIFR, CEP43, EIF3E, BIRC3, FLT3, SRGAP3, RET, RANBP17, TBL1XR1, MECOM, CCND3, BCL11A, TET1, PAFAH1B2, BLM, TRAF7, EPS15, PLCG1, WIF1, DEK, BCL2, PRDM1, TAF15, ZCCHC8, HIP1, TPR, SSX4, CBLB, TRRAP, FANCE, NUTM2B, MAP2K2, TOP1, NFATC2, ATP1A1, BRD3, SDC4, TFE3, PRCC, PDGFB, FGFR2, TAL2, STAT5B, CDH11, TCEA1, RSPO3, CDH1, SET, ROS1, GATA3, FGFR3, JUN, DDX10, CBLC, ARHGAP26, NSD1, IL6ST, MSN, HRAS, EML4, EGFR, ETV4, FGFR1, SUZ12, MSH2, GOPC, NRG1, NONO, H3-3B, STAT3, XPO1, TSHR, EWSR1, UBR5, BRD4, PDGFRB, MLH1, NAB2, ARNT, RPL22, MYCL, PIK3R1, CSF3R, RNF43, NRAS, PAX5, ALDH2, SMARCA4, RAF1, FOXO4, MAFB, ITK, ZRSR2, EIF4A2, TFRC, PICALM, TCF12, HMGA1, WAS, FSTL3, PDGFRA, MRTFA, LMNA, TPM3, CD74, MYD88, CIITA, MSI2, MAF, ERBB2, BRAF, CDK4, HSP90AB1, PRKAR1A, MUC1, CIC, FANCG

Column: NIHMS71696-supplement-Supplementary_Tables.xlsx-Supplementary_Table_9-Unnamed_4
Caption: 287 and 665 CIS from the PSB and PISB skin tumors (Table 1 and **Supplementary Tables 1-7**)
Genes (28): CLTC, SFPQ, CREBBP, MLLT10, PTPRC, FOXP1, NUMA1, BRD4, MSI2, KDM6A, LPP, MRTFA, NF1, YWHAE, ETV6, ARID1A, TBL1XR1, MDM2, NSD1, KIF5B, PRKAR1A, CDK6, TPR, DDX6, PIK3R1, PBX1, NFIB, FUBP1

Column: NIHMS71696-supplement-Supplementary_Tables.xlsx-Supplementary_Table_9-Unnamed_5
Caption: 287 and 665 CIS from the PSB and PISB skin tumors (Table 1 and **Supplementary Tables 1-7**)
Genes (93): EWSR1, KDM5C, LSM14A, AXIN1, ETV6, TFG, FUBP1, CCND3, RUNX1, DICER1, GPHN, CDK12, TET2, GMPS, DDX10, PIK3R1, CUX1, TOP1, CBLB, TRIM33, TCEA1, CHIC2, PTPRK, EML4, TAF15, SETBP1, NSD3, STAG2, PICALM, FGFR2, NCOA1, TBL1XR1, EP300, KDM5A, MSI2, MAP2K4, YWHAE, HNRNPA2B1, FUS, PCM1, ABI1, MLLT10, NF1, DNM2, FBXO11, UBR5, ARHGEF12, ARID2, PTPRC, EPS15, AFDN, BRD4, EXT1, NSD1, NFIB, APC, DDX6, ABL2, CREB3L2, KDM6A, THRAP3, LPP, CREBBP, CREB1, CLTC, MRTFA, SMAD4, ASXL1, BCOR, CYLD, AKAP9, CTNNB1, CDC73, RAF1, BRAF, PBX1, KIF5B, NCOA2, RAP1GDS1, SETD2, FIP1L1, ELF4, CBL, IDH2, FOXP1, MALT1, EIF3E, ARID1A, TCF12, MLLT3, NUP98, SFPQ, JAK1

Column: NIHMS71696-supplement-Supplementary_Tables.xlsx-Supplementary_Table_9-Unnamed_6
Caption: 287 and 665 CIS from the PSB and PISB skin tumors (Table 1 and **Supplementary Tables 1-7**)
Genes (23): DDX6, YWHAE, CREBBP, NFIB, BRD4, SFPQ, PBX1, MSI2, LPP, ARID1A, MLLT10, MRTFA, FUBP1, KIF5B, NSD1, ETV6, KDM6A, FOXP1, TBL1XR1, PTPRC, CLTC, PIK3R1, NF1

Column: NIHMS71696-supplement-Supplementary_Tables.xlsx-Supplementary_Table_10-Unnamed_3
Caption: 287 and 665 CIS from the PSB and PISB skin tumors (Table 1 and **Supplementary Tables 1-7**)
Genes (1274): DNAH8, CLCN4, PRDM9, PARP9, RERGL, GPHB5, FAT1, FRAS1, KRT31, PREX2, PTCH2, KCNJ12, CMKLR1, SAMD9L, PABPC1, RIT2, P3H2, CLSPN, GHSR, MYO19, GRIN2A, ABCB8, TSHZ2, WIPF2, PROM1, ASB9, EXOC1, PRKCG, OR11L1, CDC25C, OR10AG1, AKR1B10, EPHA3, URB2, FMN2, LRRC7, SORL1, SPTA1, SP1, TLR4, DYNC2H1, VCAN, PKHD1L1, TLR9, CRYBB3, SLC45A2, TRAF5, DENND4A, GLI1, EN1, ADAM8, IL10, MICAL3, SNX7, GSN, MKRN3, PCDH18, PTPRS, MYH8, DNER, ZFHX3, HOXA3, FGA, SLC6A3, EPHB6, SHC3, POLK, SLC9C1, CIBAR2, PRKD1, CD109, ZC3H11A, ACTB, PCDHA9, TMTC2, ADRA2C, SRRM1, PPP2R5A, MAP3K8, MGA, ZNF638, CCDC178, OC90, TTBK2, NGEF, KCNA6, KCNN3, IRF8, ABCC9, SRSF6, CTC1, CSMD3, UNC79, APLNR, RYR1, ZWILCH, LDLRAD1, NUDT11, GGA1, GXYLT1, PASD1, CHD5, SCN3A, CDH23, IL1B, HAUS3, RASSF8, KDM2B, CTNNA2, VSTM2L, KSR1, SLC25A40, UNC80, CHD2, ROBO2, NOVA1, FOXI1, PPP6R2, USP28, CSMD1, BMPR1B, RNF183, FTCD, DSCAML1, CHL1, DAGLB, GML, ACSBG2, TNN, ADAMTS12, SLC12A9, ABI3BP, GALNTL6, DNAH9, HDLBP, TGM3, SPRR2B, CYP4F22, CAVIN1, BAZ2B, LYRM9, SLA, XIRP2, ARFGEF2, SULF2, CHD4, AHNAK2, KLF15, HSPA5, ADAM18, ASB15, SYNGR1, LGR6, OR1L8, SERPINA6, FAM193B, GNB4, CCKAR, ZNF646, TKTL2, TRPM1, USP26, XIRP1, CYP2A7, USP29, CUL3, CCR5, SEPHS2, ADAM12, MFSD8, TIAM1, TIMELESS, LRP1B, DMXL1, CD70, LAMA4, RAB24, NAT10, DSE, RNF103, SUSD3, GRM3, CCDC63, RP1, GLIPR2, PPP1R3A, WDR75, PTCHD3, NEXMIF, MPPED2, RPGR, GRXCR2, APC2, MGAM, MEF2B, SLC22A15, MTMR11, PRKG2, NAV3, CDHR2, TECTA, TUBB, ATR, RHEBL1, ANKRD26, SLC24A3, SYNJ1, SERPINA12, EFHC2, ANK2, AGAP2, DGUOK, ABCA7, MCFD2, MED12L, CNDP2, GPS2, PDIA4, FAM135B, DPP6, WDR72, SEC14L3, ALOX12, RASA1, SLC7A14, TTBK1, CTIF, WDR59, SYT16, GLI3, NUP133, GABBR1, ALS2CL, HCN4, XDH, MYO5C, ST6GALNAC3, UBB, GABRA1, KRT73, CEP152, RESF1, GPR158, SLC4A10, TGFBR2, AACS, GNA15, TCERG1, ZNF830, GLG1, DLEC1, WDR37, RFC2, EFR3A, SLC2A13, MYO1B, DHDDS, INHBE, GPR84, CNTN2, OR2A42, TLR8, SLIT2, COL22A1, PTPRT, PAK3, TMEM132B, F2RL2, TTK, LITAF, PROK2, MTA1, ERRFI1, TFAP2D, CHMP2B, PPM1E, WDR24, PRRC2A, PCDH15, TBC1D23, FOXE1, ZAN, PRG4, ADAM10, CNOT1, ZNF569, TLR2, SGK1, ATP13A5, ELAPOR1, TAS2R60, MYH2, PLB1, CYP4A22, CDC27, TAF1, LTA4H, MEI1, DSC3, XRCC2, GKN1, SMURF2, SDF4, H1-4, ZDBF2, HNF1B, RGS12, LRRK1, SON, MAP7, SOX9, RXFP3, CHGB, SIGLEC1, NRXN3, SZT2, GRM8, ADAMTS1, OR10G7, DMRTA1, LTBP2, MUC4, LLGL1, SETD5, ADGRD1, SYNE3, H4C8, EPHA4, PCDHA2, ADGRL1, LRRTM3, LYG1, KLHDC4, CD8A, HDAC2, COL11A1, GAB1, G3BP1, DSG4, NAT2, CNGB1, GNAT1, UNC119B, EPHA7, SMARCA1, SSB, KIF1A, VEPH1, CYGB, DOCK6, MOCS1, PCDHA6, HINFP, PTPRJ, PHF3, SMARCD1, SLC6A17, MAP3K4, FAT2, FSTL5, UQCRC2, KCNAB1, PNPLA7, EPC1, ITPR3, BICRA, DIP2C, MEF2C, VRTN, ARID1B, TUBA8, KRTAP12-1, COL3A1, DCSTAMP, ATN1, PPP2R2B, SYT4, DUSP9, PDE1B, PLA2G4F, EXOC2, LDLRAD4, PROKR2, ALOX15B, EPHB4, FGD1, SYN2, MED1, LUZP2, TDRD6, DDX3X, U2AF2, H2BC17, LRBA, ANO4, COL25A1, CCT8, CLN8, GEN1, TMEM243, BTG2, SLC2A8, LRFN5, DMGDH, TUBA3C, ABLIM2, OR4C13, SCN5A, ADAMTS18, ANKDD1A, FCER1A, UBQLNL, ST6GAL2, ESPL1, MYLK4, SHE, RASEF, TNFRSF8, OTOF, KHSRP, STYK1, FREM2, ZHX2, TTLL6, CATSPERB, NEFH, P3H1, ZNF831, GTPBP2, MYO9A, FAM107B, ANK3, KIR3DL1, PTPRO, THBS3, MYO18B, HYDIN, TG, COL7A1, PCMTD1, SLC39A10, CIROZ, OR5L2, CHRNA9, CTCF, MYOM3, SARDH, MEPE, GABRB3, MACF1, SAV1, FHDC1, SMTN, ROBO1, SIGLEC10, ZNF687, GABRG1, GPT, OFD1, PLD2, VANGL1, OR51I2, COL11A2, TSPEAR, HAS1, FCRL5, EID1, KDM5B, HAPLN1, ERBB4, NEK2, ZMYM4, SI, GRHL2, FGFR4, ZNF69, HSPA2, RBM19, ZZEF1, IGSF10, ZNF560, SUSD2, POC5, CACNA1F, PKP4, RNASEH2A, RIMS2, EIF5A, GPCPD1, PIK3R2, PPP1R9A, MCMBP, TEX26, HELB, MAGEE1, SRPX, MINAR1, C2CD3, CPVL, RHOA, GRIA1, AFF2, TCERG1L, HK3, F13A1, BRD8, ICE1, TNF, BTBD9, ABCG8, UNC5C, RRP8, FOXA2, UBR1, TMUB2, GALNS, WBP11, ZNF280C, WHR1, ABCA1, RYR2, DROSHA, GRIN2D, OR4C6, GJD4, CHD6, OBSCN, CCKBR, EXOC4, OGN, DTNA, PKNOX1, CLCN5, RBM27, MOS, TBC1D32, SPO11, APOB, MADD, UTY, PIK3C2G, MYH1, DUSP7, KHDRBS2, CR1, COL4A2, PRKX, OR2T33, MAGEA6, SCLT1, ABCG5, FAM13C, NFE2L3, PNRC1, PLCB4, MAGED1, H6PD, TAF2, MUC16, ARNT2, KCTD8, ACADM, KRTAP5-5, ABCB5, FAM193A, NRDE2, CHD1, CDC42, ARAP2, GPR174, CFAP54, RPS6KA3, CTNNA3, MYO3A, GSK3B, PRLR, NDC80, SPDL1, MAPK8IP2, PCDH11X, DCTN4, C1QL2, MAFA, KIF14, UQCRFS1, PKN1, FGD5, SPAG17, JKAMP, OR52E8, ABCB11, THSD7A, RNF207, UGT2B10, NEB, TRPV5, PTPN12, EPB41L3, GRB10, PI4KA, FSCB, GRIN3B, IRF6, AK2, EDIL3, RFTN1, ERBIN, PLEC, EVPL, PXDN, ATP10A, ORC1, RASSF6, THOC5, NOS3, EPHA1, ZNF773, GUCY1A2, H1-2, KIF1C, DIAPH1, GUK1, ACER2, FAT3, CHGA, POTEC, SLC6A2, KIF27, CD36, IL1A, GREB1L, CYFIP1, DST, PSTK, HRNR, MC3R, ZNF536, LINGO1, PTPN22, FBXO32, DNAH7, CNTN5, PVRIG, DSPP, MAP3K1, CEP170, KCNQ3, RAD54L2, EGFLAM, KLHL4, MAP1B, RTTN, SATB2, H4C2, CARD6, UTP20, DCHS1, CLDN1, LTK, CNRIP1, CCDC117, JAKMIP3, AKAP6, SLITRK3, IRAK4, B3GAT2, SCN3B, CHST7, GSTCD, FSIP2, SLC8A2, EIF3H, TM6SF1, USP18, ABI3, TRIM37, OR6K3, SIKE1, WDR49, FOXRED2, NEK9, SNED1, VWA5B1, PPM1L, MTUS2, CSPP1, LRP2, PRKAB2, PDYN, FRS2, TRPV4, MNAT1, TRIM11, ARHGAP28, AGMO, GCOM1, H2AC16, AKAP13, ZNF799, ICAM5, VWF, PCDHGC5, KALRN, CDKN1B, OR5L1, MOB3B, CACNA1H, SLC6A15, IMPG2, SHROOM3, TUBAL3, OR8H2, ELAVL2, RNF220, NUDT14, ADGRB3, MST1, APOBEC2, ZMYND10, DBR1, NPY2R, SMC2, SPTAN1, DACH2, DPP10, ZSWIM3, TBC1D30, TP63, PLSCR4, RASGEF1A, ETS1, SHANK1, AKAP12, PDE4B, ALLC, PTGFR, PKDREJ, ATP2A2, AKAP8, THRSP, SLC6A11, SLC8A3, CD1B, SPATA18, LRRC8E, CSMD2, OR6A2, SLC38A3, MAP3K13, UGGT1, ITGAE, ATP13A1, DYNLT4, FCSK, SPOP, LRRFIP1, TBX18, EPHB1, CDH24, FKBP3, TMEM132D, IGFBP3, PGAP2, C14orf39, JSRP1, COL1A2, DMD, REST, GRIK3, RELCH, NTRK2, SLC29A1, HCN1, ADAM22, STRA6, DGLUCY, FREM1, KLHL6, QRICH2, SEMA3D, ADAMTS10, MST1R, CNTNAP2, MAP2K7, TP53INP1, CNTNAP1, SMAD3, CMYA5, PCDHA4, ADAMTS20, DPAGT1, H3-5, BCLAF1, ZBTB41, SLC16A4, SPAG1, CXCR6, MCM3AP, CYB5R4, P2RX7, ATP8B1, KBTBD11, LRRC41, PCDHB8, ANGPT1, ZNF595, SLC24A4, FETUB, PAPPA2, PCDH7, TRAPPC10, SEMA5B, GSE1, ABCC5, OR52A5, RGL1, PRDM2, CDYL, PDGFC, TEX11, CHMP4A, KIF21A, MBP, FYB2, DENND5A, HMCN1, SLC29A4, NOD1, UBR3, BPTF, IL20RB, DCAF1, CD93, LCN9, ALMS1, EXPH5, CPLANE1, CTBP2, OR1M1, NME9, VWA7, SLC1A6, SPTB, NMRK2, CREM, SMG5, ACVR1B, CNTN3, LDB1, CDC42BPB, MAMDC4, ZFYVE26, OR10G9, ADCY8, RYR3, PFKP, DUSP8, KCNT1, STARD8, SNRPA, MMP2, CHD3, DESI2, SPINT4, IL2RG, CILK1, PCDHB6, NPHP4, PHYKPL, ARHGEF38, POF1B, PLCG2, CUL7, PDCD6, CLDN5, PRP4K, ABCE1, ZNF668, IRS4, JARID2, ZNF319, HRC, ZNF407, ELOVL6, OR8K1, SPDEF, FAM171B, S1PR2, FAT4, DTNB, NLN, PCSK6, NTNG1, TAF4B, DLG4, ZFP64, P2RY6, FMNL3, EPG5, ANKLE2, MRE11, ITCH, ACVR2A, FLNC, DSG3, CNTN4, MYO5B, ADGRA1, TRAF3, RBM47, SLC44A1, KREMEN1, CFHR2, H1-5, KATNIP, MIER3, APOA5, OR4S2, GRB2, CLCC1, SNX4, PDZRN3, UNC5D, CCR3, CDC50A, SEMA3E, PKHD1, XRN1, SLURP1, MAPKBP1, PEG3, CCNL1, KCNG4, ADAM19, IMP4, SOX15, SP110, MMP11, ERBB3, RBFOX1, USP21, MUC5B, PLEKHA8, NPY5R, HERC2, BABAM2, OR1J2, OR4C15, HECTD4, PIK3CG, DOCK4, TADA2A, ASL, HDAC9, TRO, NLRP1, EIF3A, ZFP36L1, SPATA7, MAG, IRS1, CNTN1, ADAMTSL3, RHOB, ADAMTS13, SH3TC1, LRRN3, DNAAF11, TMPRSS6, TRIOBP, BRSK1, AQP7, OTOP1, RBBP9, IGF2R, CCT6B, USH2A, OVCH1, ADAM29, CHD7, OR2L13, FLNA, SYNE1, GTF3C3, EPHA5, SCN9A, SYNPO2, NCOR1, DKK2, GNA13, ARHGEF10, NOX3, MAP4K4, GRM5, EGR2, LAMA1, RBMX2, CELA3A, PTN, EDRF1, PRKCB, METAP2, SOX5, WNT1, KEAP1, COL19A1, KCNQ5, H1-8, EYA4, TMTC3, SIK3, DPEP3, ZNF804A, UBE2O, USP25, MCHR1, PRC1, KNDC1, NLGN1, PTPRD, LAMA2, PAQR7, PTMS, ZNF442, CSH1, ATP4A, CELF4, SPHKAP, SCN11A, NETO2, FAM161A, VILL, KRTAP5-1, ABCF3, PRPS1, SLC17A5, SMAD2, FBXO31, VIPR2, PRPF8, FAM13A, SOS1, TDG, CPD, VN1R4, CHST1, SEPHS1, TAAR9, HNRNPU, SCAPER, NCOA6, FAM117A, MUC2, CYP4X1, SMARCAD1, F8, BIRC7, CTDNEP1, NFKBIA, NIPA2, BGN, PID1, ACE, PTPRU, CPS1, SRSF1, FANCM, PCDHB15, USP16, FUT9, FN1, SCAF1, LRRTM4, DUSP22, FZD3, TTN, ITLN1, AMPH, TRIM55, GALNT5, DLG3, MORC1, TAFA5, PROSER1, GOLGA4, THSD7B, TNFSF10, MDP1, COP1, ZFHX4, SPTBN4, CCDC32, MAP2, RADIL, EXOC8, SALL3, MYORG, LMX1A, ADCY2, CFP, PLCH2, WRAP53, WWP1, SYNE2, ADGRG4, ACSM1, GRIA3, PHC2, ZNF786, SIX4, POU2F2, LETM1, AGFG1, ELMO1, PLEKHG5, ANKRD36, CDH12, ZMYM3, CFAP74, RFX2, ASTN1, CCDC85A, CLCN3, KLF2, VXN, IRX6, FIGNL1, CPAMD8, RUFY1, TNFSF8, PCDHA13, LZIC, AKTIP, SLCO1B3, LRRTM1, ZIC3, FLRT2, CDH10, DUSP2, KCNC2, B2M, DOCK2, SLC38A8, ADCY3, DPYD, COL5A1, ADGRL3, C4orf50, MEP1A, ZNF804B, CEP83, SLC25A48, ARVCF, AMFR, UVRAG, TBX22, ADARB2, DDX28, CLSTN2, CC2D2A, GALNT13, MDGA2, CYP1A1, GRM1, NBEAL1, ALS2, TGFBI, ATP11A, PEAR1, CNNM4, CSNK2B, MASP2, HDAC4, TLN1, ZIM2, INHBA, ADGRL2, ID3, ATP2C2, NPSR1, PARVA, COPS7B, RTL9, PABPC3, MX2, DLC1, CARD10, ELP4, NEK8, PHIP, PCLO, IRAK2, BABAM1, PGGHG, ALB, DDX11, UBE2D1, NUP210, UBE2A, ZNF226, RPS6KA2, RIMBP2, SHKBP1, OTOGL, GIGYF2, CDH20, ADGB, SRSF11, TPO, MYOM2, UNC13C, OR5H2, LRRC30, ARHGAP25, KDM3A, MSH3, RASAL2, OR51E1, HARS1, BCL2L10, KIF1B, LRRK2, USP40, FAM171A1, HMGB1, HEATR4, IRF2, FBN2, C1QTNF12, CROCC, XPNPEP2, IL18R1, RAPH1, MCAM, MYH4, NRG2, NXPH2, MAPK8IP3, FRMPD4, TRABD, ADCY1, LRRIQ3, WDR91, CNTN6, CDH9, DIDO1, ACAP1, KAZN, ABCA3, SCRT2, NRK, CIT, MYO1G, TBX3, SRARP, DBN1, TYSND1, UBE2G2, TACC2, NCAM2, STAT4, ACAN, MAGEC2, CACNA2D1, RASGRF2, OR4C46, MRPL18, NEUROG2, IL33R, NLRP3, KRT79, TNPO1, SOX8, TFAP2E

Column: NIHMS71696-supplement-Supplementary_Tables.xlsx-Supplementary_Table_10-Unnamed_4
Caption: 287 and 665 CIS from the PSB and PISB skin tumors (Table 1 and **Supplementary Tables 1-7**)
Genes (20): ARID1B, TNPO1, BPTF, CHD2, CTCF, HNRNPU, CHL1, PHIP, UTY, ERBIN, ATP2A2, CNOT1, RASA1, EPC1, TRPV5, MAP7, UBR1, AKAP13, CUL3, CDC42
